Paper: PMC3258164
Source: Rummagene, which extracts columns of genes from supplementary tables. Genes are given as human symbols even where the study used another organism, and not in the table's order.

Column: supp_gkr955_nar-01777-met-n-2011-File007.xls-Supplementary_Table_7-Unnamed_3
Caption: Supplementary Data
Genes (257): ABCC10 ABCC5 ACAP3 ACSF2 ACSS1 ACSS2 ACTL6A AGBL4 ALG8 AOX1 AQP7 ARID4B ARIH2 ARNT ARRDC2 ASNSD1 ATAD2 ATF2 ATF3 ATG5 ATP1B4 AZIN1 BBS5 BTG4 C1orf198 C3orf52 CAAP1 CAPN7 CAPN9 CASKIN1 CEP76 CFLAR CHN1 CHP1 CHRNB3 CIAPIN1 CLTC CMSS1 COL3A1 COPS2 COQ2 CROT CTSS CXXC4 DCTN6 DCUN1D4 DFFA DHTKD1 DHX29 DHX40 DLK2 DMRTA2 DNAJA2 DOP1A ECE2 EGFL6 EHF EIF2B5 EIF3I ELAVL2 ENDOD1 EPB41L1 EPCAM ERCC8 ERLIN2 EVX2 EXOC5 EXT1 FAF1 FAM120B FAT3 FBXL13 FSTL4 FUT4 GATA3 GBP3 GINS4 GNAL GPAT4 GPR83 GPRC5A GPT2 GRHL2 GULP1 GZMK HACD3 HACE1 HADHA HAGH HAS2 HBP1 HDAC1 HDC HELZ2 HGS HOXD10 HOXD13 HOXD4 HOXD8 HOXD9 HPS4 HSP90AB1 HSPD1 IDNK IDO1 IGSF11 IKZF3 INPP4A IRF2BP2 JUP KCNU1 KDM2A KDM4D KHDRBS1 KIN LACC1 LAMP2 LNPK LRCH1 LRR1 LRRC17 LRRC25 LYPLAL1 LYZ MAFK MAP10 MAP2K1 MCL1 MED10 MEGF6 MGAT2 MIER2 MTERF1 MYADML2 NCALD NCAPD2 NCAPD3 NDC1 NFATC3 NHERF2 NME3 NR2E1 OPTN ORC2 OSGEPL1 PFDN1 PGD PGRMC1 PIDD1 PIK3CG PKN2 PLK2 PLPP5 PMM1 PNMT PNPLA2 POLDIP2 PPIL6 PPP1R15B PPP2R5D PRKAR2A PROC PRUNE1 PSMG2 PXK RAB11FIP2 RAB11FIP4 RABL6 RAD51C RANBP10 RAP1B RAP2C RAPGEF4 RASEF RBM34 RFNG RGS10 RHOD RHOU RNF166 RPL19 RSPH9 RUNDC3B SAXO6 SCFD2 SCNN1A SDF4 SEC63 SELP SEMA6D SIK2 SIPA1L2 SLC24A5 SLC25A17 SLC29A1 SLC30A1 SLC30A10 SLC46A1 SLC4A2 SLC5A9 SLC6A19 SNTA1 SP3 SPATA6 SPIDR SPIRE1 SPTLC3 ST6GALNAC3 STARD3 STK26 STUB1 SYNGR3 TAB2 TACC1 TARDBP TBC1D20 TET2 TEX14 TEX264 TMC6 TMEM41B TMEM65 TP53BP2 TPCN2 TPM3 TRIM54 TRUB2 UBE2R2 UBE4A UBQLN1 UPF2 UTP23 UTP25 UTP3 UTP6 VDAC1 VPS11 VPS25 VPS35 VWCE WDR11 WDR6 WDR75 WDR90 WTAP XYLT2 YPEL2 ZBTB24 ZBTB33 ZBTB48 ZC3H7B ZFPM2 ZHX2 ZMYND10 ZNF318 ZSWIM6 ZZZ3

Column: supp_gkr955_nar-01777-met-n-2011-File007.xls-Supplementary_Table_7-Unnamed_4
Caption: Supplementary Data
Genes (263): AARS2 ABCC3 ABCF3 ABHD12 ABHD14A-ACY1 ABRA ACAD8 ACCSL ACTR10 ADAM9 ADGRL4 ALG3 ALX4 ANGEL2 ANGPTL7 ANKRD17 ANKRD40 AP2A2 AP2M1 ARHGDIB ARMC2 ARMH4 ASAP1 ASNS ATP6V1C1 ATP8B4 AZIN2 B3GALNT2 BAG4 BCAP29 BET1 C1S C2CD2L CACNA1G CAMK1D CAPN8 CBFA2T3 CCDC78 CCDC82 CCN3 CCT2 CDC7 CDK12 CDK15 CDK6 CDK7 CEP135 CFAP20DC CFAP263 CFAP68 CHPF2 CHRM3 CHST15 CLN6 CNOT2 CNTN5 CORO1B CSNK1D CYP2D6 DAPK1 DCAF12 DCLRE1C DCXR DDX4 DENND10 DLGAP3 DNAJB4 DNAJC11 DOK4 DPP7 DR1 DRC5 DRD3 DUS4L DUSP10 DVL1 E4F1 EAF1 EDC4 EP300 EPHB3 EPS15 ERO1B EXOSC10 EXT1 FAM219A FLAD1 FNTA FUBP1 GALT GATAD2A GEMIN8 GIPC2 GLB1L3 GOLGA7 GOLM1 GORAB GORASP2 GPAT3 GPR137B GUCY1A2 HDAC1 HEATR3 HEATR6 HIBCH HNRNPA3 HOXD1 HOXD11 HOXD3 HOXD9 HPCA HSCB HSPB2 HTRA1 IFT74 IFTAP IGFALS IKZF3 IPO11 IRX1 JRKL KATNA1 KCNK2 KCNMB4 KLHDC8B KRT24 LAMB2 LAMP3 LHFPL3 LONP2 LONRF2 LYST MAD2L1BP MAP4K5 MAP7D3 MAPKAPK3 MCCC1 ME1 MED13 MED24 MEI1 METTL24 MIMS1 MOSPD1 MPP4 MSTN MTMR2 MTRR MTX2 MYC N4BP1 NARS2 NBR1 NDUFAF5 NEUROD2 NFE2L2 NID1 NID2 NKAP NRXN1 NSFL1C NUDT2 OSBPL6 OSBPL9 PAICS PCDHGA1 PCNX4 PDCD2 PEX5L PGP PGR PHF20 PHKB PIAS1 PIK3C2A PLA2G12A PMS1 POLB POLR2H PPIL6 PPP2CA PRDX6 PRKRA PRPF6 PRRX1 PRUNE1 PSMC2 PTPN6 PUS7 PYCR1 QARS1 QRICH1 RAB3GAP2 RAB3IP RANGAP1 RBL1 RBM34 RNASEH2B RNF180 RNFT1 RNMT RPL27 RTN1 RYR2 SAP130 SDHAF2 SEC24A SEC63 SEH1L SELENBP1 SEMA6C SF3A2 SHANK2 SIAH1 SLC16A3 SLC22A1 SLC22A16 SLC27A2 SLC35F4 SLC45A1 SLC4A1AP SMPD3 SNAI2 SNTG1 SNU13 SNX8 SPATA31E1 SPPL2A SPTAN1 SRC SRF STAG2 STRADB STUM SUGP2 SUPT6H SYNE1 TAF2 TAOK1 TDRKH TEK TENM1 TENT4A TFPI2 TLE3 TMEM259 TMEM39A TMEM59 TMEM74 TOP2A TRHR TRIB1 TUT7 TXNDC9 UBIAD1 WRN ZNF106 ZNF207 ZNF385B ZP4 ZPLD1 ZW10 ZYG11B
